Paper: PMC4768413
Gene lists read by software from the paper's tables and supplementary files (Rummagene). Names were converted to human gene symbols, whatever the organism studied; row order is not kept.

Column: 12014_2016_9104_MOESM1_ESM.xls-Table_S1-Gene
Genes (8): ACTB, CP, FN1, HSPA8, ITIH3, KRT14, KRT6B, LAMP2
